Source: Rummagene, which extracts columns of genes from supplementary tables. Genes are given as human symbols even where the study used another organism, and not in the table's order.

Genes (11): AAMP, CASD1, FAF2, GJA10, GRWD1, HNRNPH1, NAV3, PCCB, PCLO, PDIA3, TUFM
Column: thnov10p0265s5.xlsx-工作表1-Unnamed_2
Caption: Supplementary Tables S12  Click here for additional data file

Paper: PMC6929633
